Paper: PMC11889359
Source: Rummagene, which extracts columns of genes from supplementary tables. Genes are given as human symbols even where the study used another organism, and not in the table's order.

Column: mmc2.xlsx-Table_S1-1-Gene_Name
Genes (196): ACAA2, ACAD10, ACADVL, ACLY, ADCK1, AHCY, AHSG, AIFM1, AKR1B10, ALDH1A1, ALDH3A2, ANXA1, ANXA2, APOC3, ATP5F1A, ATP5F1B, ATP5F1C, ATP5MK, ATP5PD, ATP5PO, BCAP31, CAMK1D, CAMK2D, CAMK2G, CASK, CDH1, CDK1, CDK10, CDK12, CDK13, CDK16, CDK2, CDK5, CDK5RAP1, CDK7, CDKL5, CHCHD3, CLEC12A, CLK1, CLK2, CNP, COX5A, COX7A2L, CPS1, CRNKL1, CSK, CYCS, DHRS7, DHX9, EEF2, EFTUD2, EGFR, EIF2AK1, EIF2AK2, EIF2AK3, ENO1, EPHA2, EPHB4, ERLIN1, ERP29, EXOSC9, FER, FGFR1, FH, FLNB, FUBP1, G3BP1, G6PD, GAK, GAPDH, GSK3A, GSK3B, H1-4, H2BC5, H4C1, HADHA, HADHB, HEBP1, HIBCH, HM13, HNRNPA1, HNRNPA2B1, HNRNPC, HNRNPK, HNRNPM, HNRNPU, HNRNPUL1, HSP90AA1, HSP90B1, HSPA8, HSPA9, HSPD1, HSPE1, IGF1R, IMPDH2, INSR, IRAK4, JAK1, JAK2, KHSRP, LDHA, LETM1, LMNA, LMNB1, LSM12, MAP2K3, MAP2K4, MAP2K6, MAP3K11, MAP3K12, MAP3K2, MAP3K21, MAP3K7, MAP4K3, MAPK7, MASTL, MATR3, MCM3, MDH2, MDN1, MET, MGST1, MRPL46, MRPS31, MST1R, MYH9, NACA, NEU4, NNT, NONO, NPM1, NQO1, NSFL1C, NUCLEOLIN, OXA1L, PC, PDIA3, PFKL, PFKP, PFN1, PHF20L1, PHF5A, PIK3C3, PIK3CD, PIP4K2B, PIP4K2C, PKM, PKN2, POLA2, PPIA, PRDX3, PRDX4, PRKACA, PRRC1, PTGES2, PTK2B, RAN, RBM14, RBMX, RPS6KA3, RTN3, RTN4, S100A6, SEPTIN7, SFPQ, SLC25A17, SLC25A5, SLC25A6, SMARCA5, SMARCB1, SPR, SRBD1, SRC, SSBP1, STK10, STK3, STK38, STK4, TAOK1, TIMM50, TKT, TLK1, TLK2, TLN1, TMEM256, TNK1, TXN, UBAP2, UBAP2L, UGP2, VCP, VDAC2, VIM, XPO1, YBX1, YLPM1

Column: mmc2.xlsx-Table_S1-2-Gene_Name
Genes (39): ACTB, ACVR1, AHCYL1, AKR1C2, ANXA2, AP2B1, CDK11B, CEP85L, EEF1A1, FGFR1, GLUD1, GSPT1, H1-4, H2AC20, H2BC11, H2BC18, H3C1, HCK, HNRNPA1, HNRNPK, HSP90AA1, HSP90AB1, HSP90B1, HSPA8, KHSRP, KIF5B, LYN, MAP3K6, MYL12B, OSBPL3, PGAM1, PRKAA2, ROCK2, SAFB, SLC25A22, SRC, TKT, TUBA1B, VIM

Column: mmc2.xlsx-Table_S1-3-Gene_Name
Genes (198): ACACA, ACADSB, ACADVL, ACLY, ACTN4, ACVR1, AGFG1, AKR1B10, AKT1, AKT3, ALDH1A1, ALDOA, ANXA1, ARAF, ATP5F1B, ATP5PB, BLK, BLVRB, CA12, CAD, CAMK1, CANX, CASK, CCT4, CCT6A, CCT7, CDK4, CDK6, CDKL5, CISD3, CLK1, CLK2, CLMN, CLTC, COQ8B, CPOX, CPS1, CPSF1, CPSF7, CSK, CSNK1A1, CSNK1G3, DAZAP1, DCK, DDR1, DDX5, DECR1, DHX36, DHX9, DSP, EEF2, EIF4G2, ENO1, EPHA2, EPHX1, EPN2, ERP29, FASTKD2, FER, FLNB, FRK, FYN, GAPDH, GET3, GLO1, GLUD1, GTF2I, HADHA, HBA1, HIBCH, HMGCL, HMOX1, HNRNPA1, HNRNPA2B1, HNRNPA3, HNRNPF, HNRNPK, HNRNPL, HNRNPR, HNRNPU, HSD17B10, HSD17B4, HSP90B1, HSPA5, HSPA9, HSPD1, HSPE1, HTATIP2, IGF1R, INSR, IRAK4, ISOC2, ITGB1, IVD, JAK1, JAK2, L3HYPDH, LACTB2, LARS1, LMNA, LMNB1, LPCAT1, LRPPRC, LYN, MAP3K20, MAP3K21, MAP4K5, MAPK7, MARK3, MASTL, MDH2, ME1, MET, MIF, MPV17, MRPL46, MST1R, MTHFD2, MYH9, NIT2, NMT1, NQO1, NSD3, NTRK3, NUCLEOLIN, OSBP, OSBPL3, OXA1L, P4HB, PABPC4, PCBP1, PCYOX1, PFKL, PFKP, PFN1, PGK1, PHB2, PIP4K2C, PKM, PLEC, PNP, PPIA, PRDX1, PRDX4, PRDX5, PRKCA, PRKDC, PRRC1, PSMA2, PSME3, PTBP1, PTGR2, PTK2, PTK2B, RBM39, RIPK1, RPL30, RPL38, RPL4, RPS13, S100A10, SCRN3, SHMT2, SLC25A11, SLC25A17, SLC25A3, SLC25A5, SLC25A6, SMC1A, SNRK, SNRNP200, SRC, SRRM1, STIP1, STK38, STOML2, STT3A, SULT2B1, TBXAS1, TK2, TKT, TLK1, TLK2, TMEM256, TNK2, TOMM20, TOMM40, TPD52, TUBB6, UBAP2L, UBE2I, UBE2Z, VCP, VDAC1, VIM, YES1, ZGPAT, ZNF687

Column: mmc2.xlsx-Table_S1-4-Gene_Name
Genes (58): ACTA2, ACTB, ACVR1B, AGR2, AKR1B10, AKR1C2, AKT1, ALDH1A1, ANXA2, ATP5MG, CDK12, CFL1, CPLX2, CSNK1G2, DHRS4, EEF1A1, EIF3CL, EIF4A1, EIF5A, ENO1, EPHA2, GGT1, GLUD1, GSPT1, H1-4, H2AC20, H2BC12, HDAC1, HIPK1, HNRNPAB, HNRNPC, HSP90AA1, HSPD1, KIF5B, LYN, MAGOH, MAPK1, MARK2, MARK3, MYL12B, P4HB, PABPC1, PAK4, PCBP1, PGK1, PKN1, PPIA, PRKCH, RBMX, RPLP0, RPS27A, RPS6KA3, SLC25A5, SRC, STK4, TPM3, TUBA4A, VIM

Column: mmc3.xlsx-Table_S2-1-Gene_Name
Genes (374): ABCE1, ACAA2, ACAD10, ACAD9, ACADSB, ACADVL, ACLY, ADCK1, ADSS2, AFG3L2, AGR2, AHCY, AHSG, AIFM1, AKR1B10, AKR1C3, ALDH18A1, ALDH1A1, ALDH3A2, ALDOA, ANXA1, ANXA2, API5, ATAD2, ATP5F1A, ATP5F1B, ATP5F1C, ATP5MG, ATP5MK, ATP5PD, ATP5PO, BCAP31, C8orf33, CALR, CALU, CAMK1D, CAMK2D, CAMK2G, CAMKK2, CANX, CAPN2, CAPRIN1, CASK, CBX5, CCT4, CDA, CDH1, CDK1, CDK10, CDK12, CDK13, CDK16, CDK2, CDK4, CDK5, CDK5RAP1, CDK6, CDK7, CDKL5, CEMIP2, CHCHD3, CIRBP, CKAP4, CLEC12A, CLK1, CLK2, CNBP, CNP, COQ8B, COX5A, COX7A2L, COX7C, CPS1, CRNKL1, CRYZ, CSK, CTNND1, CTTN, CYP24A1, DDX21, DDX46, DECR1, DHRS7, DHX15, DHX9, DTYMK, ECI1, EEF1D, EEF2, EFTUD2, EGFR, EIF2AK1, EIF2AK2, EIF2AK3, EIF2S2, EIF3M, EMD, ENO1, EPHA2, EPHB4, EPHX1, ERBB2, ERLIN1, ERP29, EXOSC9, EZR, FARSB, FER, FGFR1, FH, FLNA, FLNB, FUBP1, G3BP1, G3BP2, G6PD, GAK, GANAB, GAPDH, GINS1, GLG1, GPI, GPRC5A, GRSF1, GSK3A, GSK3B, GTF2F1, H1-2, H1-3, H1-4, H2BC5, H4C1, HADHA, HADHB, HBA1, HEBP1, HEXA, HEXB, HIBCH, HM13, HMOX1, HNRNPA0, HNRNPA1, HNRNPA2B1, HNRNPA3, HNRNPAB, HNRNPC, HNRNPF, HNRNPH1, HNRNPH3, HNRNPK, HNRNPL, HNRNPM, HNRNPR, HNRNPU, HNRNPUL1, HSD17B10, HSP90AA1, HSP90B1, HSPA2, HSPA5, HSPA8, HSPA9, HSPB1, HSPD1, HSPE1, HTATIP2, IGF1R, IMMT, IMPDH2, INSR, INTS10, IQGAP1, IRAK4, ITGA2, ITGA6, ITGB1, JAK1, JAK2, KHSRP, LACTB, LAMB1, LASP1, LDHA, LETM1, LMNA, LMNB1, LONP1, LRPPRC, LSM12, MAP1B, MAP2K3, MAP2K4, MAP2K6, MAP3K11, MAP3K12, MAP3K2, MAP3K21, MAP3K7, MAP4K3, MAPK15, MAPK7, MASTL, MATR3, MCCC2, MCM3, MCM4, MCM6, MDH2, MDN1, ME2, MET, MGST1, MICU1, MIGA2, MNAT1, MRM3, MRPL45, MRPL46, MRPS27, MRPS31, MST1R, MYH9, MYOF, NACA, NBEA, NDUFB10, NEK8, NEU4, NFS1, NIPSNAP1, NME1, NNT, NONO, NPM1, NQO1, NSFL1C, NUCLEOLIN, OXA1L, PA2G4, PC, PDCD5, PDIA3, PFKL, PFKP, PFN1, PGK1, PHF10, PHF5A, PIK3C3, PIK3CD, PIP4K2B, PIP4K2C, PIP5K1C, PITRM1, PKM, PKN2, PLEC, PNPLA6, POLA2, PPIA, PRDX1, PRDX3, PRDX4, PRKACA, PRKCE, PRKDC, PRRC1, PSMA3, PSMA6, PSMC2, PSME3, PTBP1, PTGES2, PTGR1, PTGR2, PTK2B, RAN, RBM14, RBM26, RBM3, RBM4, RBMX, RCC1L, RDH14, RIPK1, ROCK2, ROMO1, RPAP3, RPF2, RPL10A, RPL12, RPL29, RPL35A, RPL8, RPS6KA1, RPS6KA3, RTN3, RTN4, RTN4IP1, RUVBL2, S100A11, S100A6, SEC61B, SELENOI, SEPTIN7, SF3B5, SFPQ, SIN3A, SLC25A11, SLC25A17, SLC25A3, SLC25A5, SLC25A6, SMARCA5, SMARCB1, SNRNP200, SON, SPR, SPTBN1, SRBD1, SRC, SRSF1, SRSF2, SRSF7, SSB, SSBP1, STARD7, STAU1, STIP1, STK10, STK3, STK38, STK4, SYNCRIP, TAF15, TAOK1, TAX1BP3, TFAM, TIMM10B, TIMM50, TKT, TLK1, TLK2, TLN1, TMED10, TMEM126A, TMEM209, TMEM256, TNK1, TOLLIP, TRAP1, TXN, UBA1, UBAP2, UBAP2L, UGDH, UGP2, VAT1, VBP1, VCP, VDAC1, VDAC2, VIM, WBP11, WDR36, XPO1, XRCC6, YBX1, YES1, YLPM1, YWHAQ, ZNF326, ZNF638

Column: mmc3.xlsx-Table_S2-2-Gene_Name
Genes (57): ACTB, ACVR1, AHCYL1, AKR1C2, AKR1C3, AKT2, ANXA2, AP2B1, CAMK2D, CDK11B, CEP85L, EEF1A1, EIF4A1, FGFR1, GLUD1, GSPT1, H1-4, H2AC20, H2AC4, H2BC11, H2BC18, H3C1, HCK, HNRNPA1, HNRNPA2B1, HNRNPAB, HNRNPH1, HNRNPK, HNRNPR, HSP90AA1, HSP90AB1, HSP90B1, HSPA5, HSPA8, KHSRP, KIF5B, LYN, MAP3K5, MYL12B, OSBPL3, PGAM1, PRKAA2, PUM2, RAB11B, RBMX, ROCK2, RPS27A, SAFB, SLC25A14, SLC25A22, SRC, SRSF2, TIMM23, TKT, TOP1, TUBA1B, VIM

Column: mmc3.xlsx-Table_S2-3-Gene_Name
Genes (409): ACACA, ACAD10, ACAD9, ACADSB, ACADVL, ACLY, ACOX1, ACTN1, ACTN4, ACVR1, ADAM9, AGFG1, AHCYL1, AHNAK, AKR1B1, AKR1B10, AKR1C2, AKR1C3, AKT1, AKT2, AKT3, ALDH1A1, ALDOA, ANXA1, ANXA7, APMAP, ARAF, ATP1A1, ATP2A2, ATP5F1A, ATP5F1B, ATP5ME, ATP5PO, ATXN2, ATXN2L, BLK, BLVRB, BUB3, CA12, CAD, CALR, CAMK1, CANX, CAPZB, CASK, CCDC127, CCDC47, CCT2, CCT4, CCT6A, CCT7, CCT8, CDK1, CDK4, CDK6, CFL1, CLK1, CLK2, CLPTM1, CLTC, CLYBL, COQ8B, COX5B, CPLX2, CPOX, CPS1, CPSF1, CPSF6, CPSF7, CS, CSK, CSNK1A1, CSNK1G3, CTSD, CYB5R3, DAZAP1, DCBLD2, DCTN1, DDR1, DDX1, DDX17, DDX21, DDX39B, DDX5, DECR1, DHRS7B, DHX36, DHX9, DNMT1, DSG2, DSP, DSTYK, ECH1, ECHS1, EEF2, EIF3L, EIF4G1, EIF4G2, ELP1, ENO1, EPHA2, EPHX1, ERLIN1, ERP29, EWSR1, FABP5, FAH, FASN, FEN1, FER, FLNA, FLNB, FRK, FTO, FUBP1, FUBP3, FUS, FYN, G6PD, GAA, GANAB, GAPDH, GET3, GLDC, GLO1, GLS, GLUD1, GOT2, GPRC5A, GTF2I, H4C1, HADHA, HADHB, HBA1, HCCS, HDHD3, HDHD5, HIBCH, HINT1, HMGCL, HMGCS1, HMOX1, HNRNPA1, HNRNPA2B1, HNRNPA3, HNRNPC, HNRNPDL, HNRNPF, HNRNPH1, HNRNPH2, HNRNPH3, HNRNPK, HNRNPL, HNRNPR, HNRNPU, HNRNPUL1, HP1BP3, HSD17B10, HSD17B11, HSD17B4, HSP90AA1, HSP90B1, HSPA2, HSPA5, HSPA8, HSPA9, HSPB1, HSPD1, HSPE1, HTATIP2, IFIT5, IGF1R, IGF2BP1, ILF3, IMMT, IMPDH2, INSR, IQGAP1, IRAK4, IRF2BP1, ISOC2, ITGB1, IVD, JAK1, JAK2, KHSRP, KTN1, L3HYPDH, LACTB2, LEMD2, LGALS3, LITAF, LMAN1, LMNA, LMNB1, LNPEP, LONP1, LPCAT1, LRPPRC, LSM12, LYN, MAGED2, MAP3K20, MAP3K21, MAP3K3, MAP4K2, MAP4K5, MAPK7, MARK3, MASTL, MATR3, MCCC2, MCM6, MDH2, ME1, ME2, MELK, MET, MGST1, MIF, MPV17, MRPL46, MSI2, MST1R, MT-CO1, MTHFD1, MTHFD2, MYBBP1A, MYH9, NDUFAF7, NDUFB6, NDUFS3, NIPSNAP3A, NIT2, NMT1, NPM1, NQO1, NT5DC2, NTRK3, NUCLEOLIN, NUMA1, NUP133, NUP155, OAT, OSBP, OSBPL3, OXA1L, P4HB, PABPC1, PABPC4, PALLD, PAPOLA, PAPOLG, PARN, PCBD1, PCBP1, PCBP2, PCYOX1, PDCD11, PDCD6, PEF1, PFKL, PFKP, PFN1, PGD, PGK1, PHB2, PHF5A, PIP4K2C, PITRM1, PKM, PLEC, PPIA, PRDX1, PRDX3, PRDX4, PRDX5, PRKCA, PRKDC, PRRC1, PRRC2C, PSMA2, PSMB2, PSMB4, PSME3, PTBP3, PTGR2, PTK2, PTK2B, PUF60, PUM1, PUM2, RAB10, RAB13, RAE1, RAN, RBFOX2, RBM14, RBM39, RBM47, RBPMS, RIPK1, ROMO1, RPL27A, RPL30, RPL38, RPL4, RPN1, RPS13, RPS2, RPS25, RPS27A, RPS3, RTN4, RTN4IP1, RUVBL2, S100A10, S100A11, S100A6, SAE1, SARS2, SDCBP, SDHA, SEC13, SEC16A, SEC61B, SEL1L, SF3B3, SF3B5, SFPQ, SFXN1, SHMT2, SLC16A1, SLC1A5, SLC25A11, SLC25A3, SLC25A5, SLC25A6, SLC7A11, SLK, SMARCC1, SMARCC2, SMARCE1, SMC1A, SMCHD1, SNAP25, SNRK, SNRNP200, SNRPD2, SPCS2, SPTBN1, SRC, SRSF1, SRSF2, SRSF7, SSBP1, STOML2, STT3A, SULT2B1, TAGLN2, TBXAS1, TFG, TFRC, TIAL1, TIMM17B, TIMM23, TIMM50, TK2, TKT, TLK1, TLK2, TM9SF1, TMEM209, TMEM256, TMX3, TNK2, TOMM20, TOMM40, TOR1AIP1, TP53I3, TPD52, TPD52L2, TPM3, TRIM25, TRRAP, TUBB6, UBAP2, UBAP2L, UBE2I, UBE2Z, UGDH, UQCRC2, VAT1, VCP, VDAC1, VDAC2, VIM, VPS35, VRK1, XRCC5, XRN2, YES1, YLPM1, ZFR, ZGPAT, ZMPSTE24, ZNF326, ZNF687, ZZEF1

Column: mmc3.xlsx-Table_S2-4-Gene_Name
Genes (98): ACOT2, ACOT7, ACTA2, ACTB, ACTN4, ACVR1B, AGR2, AKR1B1, AKR1B10, AKR1C2, AKR1C3, AKT1, ALDH1A1, ANXA2, AP2B1, ATP5MG, BRSK2, CANX, CDK11B, CDK12, CFL1, COX7B, CPLX2, CSNK1G2, DDX18, DHRS4, EEF1A1, EIF4A1, EIF5A, ENO1, EPHA2, EZR, FABP5, GGT1, GLUD1, GSPT1, H1-2, H2AC20, H2AC21, H2AC4, H2BC12, HDAC1, HEXIM1, HIPK1, HMGB1, HMOX1, HNRNPA1, HNRNPA2B1, HNRNPAB, HNRNPC, HNRNPH1, HSD17B10, HSP90AA1, HSP90B1, HSPA1A, HSPA8, HSPD1, IGF2BP1, IQGAP1, KIF5B, LYN, MAGOH, MAPK1, MARK2, MARK3, MYL12B, P4HB, PABPC1, PAK4, PAPOLA, PCBP1, PGAM1, PGK1, PKN2, PPIA, PPP2CB, PRKCE, PTBP1, PUM2, RBMX, RPLP0, RPS27A, RPS6KA3, SEPTIN6, SLC25A5, SMAD3, SMC2, SRC, STK4, STOML2, TLK1, TNPO1, TPM3, TRA2B, TUBA4A, TUBB, VIM, YWHAZ
